Paper: PMC12785751
Source: Rummagene, which extracts columns of genes from supplementary tables. Genes are given as human symbols even where the study used another organism, and not in the table's order.

Column: cells-15-00030.nxml-Table_2-Gene_Symbol
Genes (20): CCL20, SELE, CCL14, CXCL6, CCL11, ELANE, CT45A1, IL26, BID, TNFRSF12A, FCER1A, MME, C3, CXCL11, IFNA7, C7, IL13RA2, CMA1, CD70, HLA-DRB3

Column: cells-15-00030.nxml-Table_3-Gene_Symbol
Genes (19): LAIR2, MME, FCER2, SERPINB2, IFNG, NCR1, FN1, CCL11, IFNA7, GAGE1, PTGDR2, CD207, CCL27, NOS2, C6, LTF, PRAME, CD70, SPP1

Column: cells-15-00030.nxml-Table_4-Gene_Symbol
Genes (22): C6, LTF, TNFSF13, CD59, CCL24, MASP1, TNFSF4, SMAD3, DPP4, IL22RA1, CEACAM6, ITGB4, NEFL, TCF7, IRAK2, IL13RA2, CD9, CTSH, TNFRSF11B, C4BPA, F2RL1, IL1RN
